Paper: PMC13760912
Source: Rummagene, which extracts columns of genes from supplementary tables. Genes are given as human symbols even where the study used another organism, and not in the table's order.

Column: 13075_2026_3869_MOESM2_ESM.xlsx-DisAct_univariate-protein
Genes (9): APOC1, APOC2, APOC3, APOC4, CFHR2, CRP, GP1BA, HGFAC, PFN1
